Paper: PMC5411440
Source: Rummagene, which extracts columns of genes from supplementary tables. Genes are given as human symbols even where the study used another organism, and not in the table's order.

Column: fmed-04-00047.nxml--Gene
Caption: Glutamate receptor ionotropic kainate **2**  Prevalence of gene methylation in gastric cancerCancerP16MPSE-cadherin/CDH1Q-MSPHAI-2/SPINT2BCL2MSPXRCC1RUNX3TFF1RASSF1ASOCS-1SFRP1
Genes (8): BCL2, TFF1, RUNX3, SOCS1, XRCC1, RASSF1, SFRP1, CDKN2A
